Paper: PMC13809116
Gene lists read by software from the paper's tables and supplementary files (Rummagene). Names were converted to human gene symbols, whatever the organism studied; row order is not kept.

Column: v1.xml-Table_1-Inheritance
Genes (16): ANKRD11 BCL11A CDC42 CNOT3 DDX3X HDAC8 NAA10 NBAS NIPBL RAD21 SETBP1 SETD5 SMC3 TAF1 WWOX ZEB2
